Paper: PMC10848081
Source: Rummagene, which extracts columns of genes from supplementary tables. Genes are given as human symbols even where the study used another organism, and not in the table's order.

Column: CNS-30-e14366.nxml-TABLE_1-Characteristics
Genes (14): PSMD11, PSMD5, PSMD1, PSMD6, PSMD10, PSMD14, PSMD2, PSMD3, PSMD13, PSMD12, PSMD9, PSMD7, PSMD4, PSMD8
